Gene lists read by software from the paper's tables and supplementary files (Rummagene). Names were converted to human gene symbols, whatever the organism studied; row order is not kept.

Genes (126): NLRC3 JAK1 FXR1 PLK1 TGFBR2 CDC73 NF2 BCOR IGSF10 SLIT1 CNTN5 APC SI EMSY MTHFR CDKN2B CACNA1D TSHZ2 CHD3 BTLA EWSR1 DPYD ACTG1 EIF2AK3 CTCF XPC TMPRSS2 HSPA8 ELN FMR1 GNAS SRC PTGS1 CBR1 SBDS SUCLG1 FANCD2 ANKRD30A H2BC11 MSH3 CYP3A5 ERRFI1 MYO3A USP6 TCF4 RET ARAF CTNNB1 PAX7 ASXL2 OPCML H3-3A NCOR2 H1-2 SRD5A2 TLR4 PRKCB TGFBR1 CSMD1 AFF3 RAD50 CCND1 NSD3 MAGOH EPHA5 IMPG1 AR PPP1R17 FOXA1 FGFR1 RANBP2 HOXA13 PTPRK ALK ARHGAP29 PABPC1 CYBA KDM3B PMS2 ABL1 ITK KRAS TSC2 MUTYH RHOH EPPK1 AURKB CPS1 BCL11A GKN2 NTM ZIC3 LRP5 FGF23 SETDB1 PDE4DIP MEF2C PIK3R3 AKT1 ABCA13 IDH1 RPL22 TYR TAF1L MDM2 CD33 DNMT3A MSH2 TPR DLC1 RUNX1 TERT POLD1 SOD2 MMP2 FAP BRAF BIRC2 LAMA2 GPC3 ATM PDK1 SLX4 CKS1B ETV6 NTRK1
Column: MCO2-5-e493-s002.xlsx-Table_S1-Table_S1_Genes_List

Genes (127): ARHGAP35 MAP2K1 BCL11B FGF3 MAP2K2 MTRR SDHA TAL1 CHD4 IDH2 NOTCH1 SUCLG2 ACTG2 DMD FOXL2 USP8 ABL2 CSMD3 PDGFB MAML2 MYC PTPRO VEGFA DRGX XRCC1 ABCB1 MGA PTGS2 CYP19A1 H3-5 TMEM127 NCSTN MMP11 EPHB2 FGFR2 NAP1L1 GRIN2A CASP8 ADGRA2 FN1 CNTNAP1 SRGAP1 KEL KMT2C CREB3L1 TLX3 SCUBE2 PPP2R1A ING1 EPS15 POLE H2BC12 NTRK2 SF1 TCL1A PIP5K1A TYRP1 MET OR11G2 MDM4 CD74 TPM3 EZR RASA1 ITSN1 FBXW7 CTNNA1 TSHZ3 SIN3A ANKRD30B FANCG ZNF217 PHF6 CDH1 LRP1B COL26A1 NTRK3 RHOT1 CD5L NRAS LRP6 AGO3 RAD51 FASLG IKBKE SOS1 DCC PRKCI MSH6 LCP1 CDKN2C PLXNA1 TRAF5 BLM AXIN1 ATIC RPTOR SLIT2 ERBB2 CBR3 EPCAM MTOR CACNA1E ESR1 BIRC3 FYN H1-3 ARID1A PABPC3 AFF4 HSPD1 BCL2L11 HOXA3 WIPF1 BUB1 RHEB GLB1L3 STAG2 EGFR PBX1 JAK2 TGFBR3 BRCA1 NOD1 CLCC1 SMAD2 PPARG
Column: MCO2-5-e493-s002.xlsx-Table_S1-Unnamed_1

Genes (125): BRIP1 TMEM132D TBL1XR1 FZD1 NOS3 CHD6 ATP12A HOXA9 YBX1 MN1 RIT1 TRERF1 SMAD3 NOTCH2 CYP1B1 ERBIN DTX1 FGF4 MUC5B PTEN ELAC2 IFNG CDK12 SF3A1 LRTM3 HSPH1 PC PKD1L2 SRGAP3 INHBA RHOA FGFR3 STAT3 GNAQ HDAC1 RASGRP1 LEF1 NAV3 RAD51B EGFR SEC31A CTNNB1 EXT1 SMAD4 TGM2 EPHB6 F8 GPX1 MPL SDHAF2 DDX3X H2BC17 EIF3A SULT1A1 AXIN2 PLXNB2 TCP11 CADM2 RSPO2 GNA11 POT1 CBFB SOX10 ZNF384 PTPRT ANKRD36B RAD51C BMPR1A SLC16A1 FNDC4 PAG1 CLDN18 PMS2 FGFR1 HRAS NDRG1 HCLS1 CEBPA BMPR2 TTF1 PALB2 MAML3 MIB1 MED12 TMPRSS2 FAT3 PRKDC ARID1B LRRC7 EPC1 JAK3 DNAH6 NUMA1 GLI1 ACVR1B VDAC2 PIK3CA MAP2K1 BRCA2 BCL2A1 AHNAK CNTNAP5 IKZF1 ARID4B H1-4 CSNK1A1 KNSTRN PDILT FANCM ABCC1 U2AF1 FOXP1 ACVR2A PTK2 JARID2 VHL KIF5B BRAF MYCL GNAS RAF1 CDA WNK1 PPP6C OR2T4
Column: MCO2-5-e493-s002.xlsx-Table_S1-Unnamed_2

Genes (126): KLB CSNK1G3 HOXC13 EPHA1 CLP1 DNAJC11 ATP11B INPP4A RNF213 ERCC2 MAP2K2 DUSP22 TNFAIP3 POLQ CUL3 HDAC4 ROS1 NOTCH3 NCOA4 DDX5 TEC SDHB FAS NQO1 CRLF2 IKZF2 ACVRL1 TSC1 NUTM1 ERBB2 KDM5A ARNT BRCA1 PRAM1 VEZF1 RSPO3 GLI2 ARID2 PCDH18 OR4A15 WT1 FOXA2 FGFR4 PER1 RET BRAF EXT2 HCN1 EZR IFNGR1 AKAP9 SUZ12 GRB7 AKT1 FUBP1 SMARCA4 BCL2L11 SF3A3 NBPF1 LRRK2 RICTOR SOX17 MYB TBX15 MRE11 COL1A1 ABCC11 UBE2D2 WNT5A FGFR2 RAD51C MLH1 CYP1A1 YY1AP1 MAP3K13 TRIM24 PAX5 STK11 EME2 CAMTA1 PPM1D MNDA PTPRU CHEK1 NEB PKHD1 LGALS8 ZNF521 TTL MIOS TSC2 CDK6 MEN1 SMC1A CHD8 TNN CCNA1 PAK1 NUP107 CDH11 AXL RBL1 H2AC6 PRRX1 SEMA3A SRSF2 APEX1 KALRN PTPN13 MYCN G3BP1 CDK4 FAT4 PMS1 BNC2 PIK3CB CBL CD274 THBS1 FGF6 EIF4G3 CILK1 SLC1A2 H3C2 FAM131B KRAS
Column: MCO2-5-e493-s002.xlsx-Table_S1-Unnamed_3

Genes (126): POLR2B TNPO1 FH FAM135B ASCL4 PRDM1 SDHC CYLD SUFU C1QA ALB CDK6 ESR1 SMO GRM3 IGF1R FKBP5 ROBO1 CAPN7 ADAM29 LYN ELF1 CHEK2 MLH1 CRNKL1 CCNB3 HDAC9 TRIM58 PAK3 BRCA1 CDH18 FGFR3 SMARCB1 PGR WSCD2 KAT6A ERBB3 CYP2A13 ZNF638 RAB35 SLC22A16 PIK3CG ROS1 MNX1 H4C9 DYSF FOXO3 OR4C6 PCLO SVEP1 MSH6 CLSPN SEMA3E TENM3 NCAM2 RUNX1T1 GAB2 ABCC2 RAD51D DNM2 NR1I2 KDM5C HOXD11 RINT1 PBRM1 MYBL2 EZH2 NOTCH2 UBR5 MYD88 MET FCGR1A FLT3 PRX CSNK2A1 SMC1B NOTCH4 DDR2 ZBTB16 DEK MS4A1 MSH2 MAP2K4 VIM CHD9 FAT1 CCND1 PLAC8 BPTF BRD4 G3BP2 HGF SRSF7 NFATC4 EP300 TOP1 INPP5D B2M LIFR NUP210 ESR2 XPO1 ATP1A1 H2AC11 TUBA3C EPHA4 GLI3 APOBEC3B PMS2 PRKAR1A MLH3 KLF4 IFITM1 SF3B1 SPEN TBX22 MKI67 MAPK3 COL2A1 THBS2 PTPN2 BCL3 AKT2 IKZF3 RECQL4 ASXL1
Column: MCO2-5-e493-s002.xlsx-Table_S1-Unnamed_4

Genes (121): KAT6B NPM1 RUNX2 SFPQ PRDM16 CCT3 PTPRB RSPO2 HECW1 CHFR CD74 COL5A1 ADGRL2 NBN ETS1 NCF2 SLC67A1 CTLA4 ELF3 OR5L2 MRTFA PHF1 EPHA7 TUBB3 FAT2 ZNF750 POM121 TOP2B XRCC2 ABCG2 EBF1 REL CRKL ERBB4 PTCH1 PSG2 RAF1 AKT3 EPAS1 IFITM3 ROBO2 FCGR2B INPPL1 KLHL6 ELOC SEMA6A NFE2L2 MITF DAXX PCSK6 PIK3R1 BRD2 SSX1 FLCN PRKN RAC1 GABRA6 HLF UGT1A1 FOXQ1 CIC CCND2 H2AC16 BAP1 IL1RAPL1 ARAP3 CDH23 MPO THRAP3 TP53 MAP3K1 CLTC CARD11 HOXD13 SPOP SYK NR2F2 RNASEL MSH2 GSK3B DHX35 TOP2A PCK1 TRIO ASH1L GMPS HNF1A SMURF2 PLAG1 ZC3H11A ADAMTS5 DNMT1 KDM6A LZTS1 IL7R BCL9 BRCA1 BRCA2 AMOT AMER1 ATM TERT WASF3 C1S WWOX MCC SMARCE1 FLG CRTC1 NTRK1 MSH6 KIF5B ATP2B3 SDHD CYP2C19 GALNT12 MYH10 SYNCRIP PDGFRA CDK8 NUP98
Column: MCO2-5-e493-s002.xlsx-Table_S1-Unnamed_5

Genes (124): TFDP1 RELN SMO KDR IRF4 PIK3C2A FCRL4 TCERG1 CCT5 CREBBP FGFR1 ASMTL ROBO3 CNOT3 SLC34A2 TRPC5 PDCD1LG2 FBXW7 DDR1 BCLAF1 RARA UMPS ACACA FRG1 XRCC3 IDH2 GATA2 ZNF804B OBSCN MAPK1 HSD3B1 ANGPT1 ABRAXAS1 PTPRD NCF4 ZFP36L1 DHX9 NFE2L3 WWP1 PIK3R2 CDK13 PDGFRA KLK1 INPP4B NR4A2 BRD3 CYP2C8 PCSK7 ETV1 NRAS SNCAIP NUTM2A SYNE1 SERP2 GATA3 RXRA CRYBG3 SERPINB3 EGFR ATR C3orf70 RNF43 HMCN1 PLCB1 DOCK2 CHI3L1 BRD4 STAG1 COL5A2 SGCZ HERC2 ELF4 CDKN1A LPP EPHB1 CTNNA2 MSH3 CCND3 KCNJ5 MYH11 TUSC3 STK11 TP53BP1 MACF1 GNA12 CASP1 SLC22A2 MSH4 GSTM5 WDR90 FLT1 IDH1 H2AC17 KIT IGF2 PTCH2 ARFGEF1 PARP1 MLH1 MCM3 PSIP1 EPCAM TBX3 TJP1 ALK ERCC1 NTRK2 SPRR3 OR6F1 TP53 JAK2 BAZ2B PMS2 NCOR1 IL21R FLI1 BARD1 FGFR2 POM121L12 ECT2L ADCY1 PREX2 RAC2 HOXB13
Column: MCO2-5-e493-s002.xlsx-Table_S1-Unnamed_6

Genes (122): ELL EEF1A1 CHD1 ARFGEF2 BBS9 FGF10 ACIN1 HNRNPDL TCF12 IL6 TP63 ANK3 OGDH BRIP1 CSF1 SPSB4 ETV5 DOCK7 ZFHX3 RB1 FCGR2A BCORL1 KEAP1 IRF6 CTNND1 TFDP2 PALB2 ROS1 EGFR MAD1L1 MYH14 MAML2 TERT SH3PXD2A GNA11 NTRK3 NIN TP73 DDR2 TLE1 APC PASK RET HSD3B2 NDUFA13 BRSK1 FRMPD4 FLNC PLCG1 DIAPH1 CASQ2 PSMB1 SERPINB4 RAD21 TXNIP LRP2 MSN FANCA SOX2 HRAS KCNQ2 SLC22A3 RAD51D RFC1 LSMEM1 VHL IGF2R NSD1 WWP2 WDTC1 TAF1 SNTG1 AFF1 CDKN1B RYR1 MLH3 STAT1 GFRAL CNOT4 KRTAP5-5 MDH2 ZNF814 PRF1 MLLT3 PTPRF TENT5C PIK3C2B PTEN CHN1 IRF2 UPF3B NCK1 MAX ROCK1 PDGFRA MSH6 FLT3 CCNE1 GSTP1 EML4 TCF7L2 CCT6B DPYD TRRAP NRP2 CYP2D6 BCL2 HEY1 ZFP36L2 P2RY8 CRKL SERPINA7 POTEG PDCD1 ATRX EPHA2 COL5A3 PMS1 GNA13 ERCC3 EPHB4 ASPM
Column: MCO2-5-e493-s002.xlsx-Table_S1-Unnamed_7

Genes (119): CSF1R COPS2 PDCD11 TSHR TET2 CDKN2A PIK3C2G DIS3L2 FCGR3A PAX3 PDGFRB LRP4 TFE3 C8orf34 RYR2 XBP1 RGS3 DOT1L HSP90AA1 POU2AF1 USH2A ANKRD27 NRXN1 CD22 FANCC PRKAA1 AURKA UGT1A1 EPOR ETV6 RET SHH GNAQ BTK CHEK2 GUSB PIK3CA RPS6KB1 CD274 HIP1 CSF3R EGR3 RAD54B CYP3A4 CHD1L MECOM HOXA11 ELMO1 NF1 SETD2 OMD FLT4 GIGYF1 DICER1 P4HB RPGR RBM10 FUS CNTN1 AR NKX3-1 ROS1 AFF2 STAT5A TCF3 CBLB SNX29 PTPN11 ASTN1 IL6ST TSC1 TPM3 SLCO1B3 IRS2 PDGFRA L3MBTL1 MAGI2 BCAS1 PLCG2 IGLL5 PSMB5 ITGB3 ZMAT3 KIT NTHL1 BRINP3 BRWD1 FGF14 SOX9 TYMS KMT2A FMN2 TAF15 ACTB BCR CUX1 PTPRJ NSD2 ZFPM2 PMS2 GNG2 NCOA2 KDM2B MSR1 TLL2 ARHGAP26 MLLT6 EPHA3 MET SETBP1 ERG BCL2L1 MTOR MYH9 SPTA1 MCL1 HSP90AB1 H2BC5 CIITA
Column: MCO2-5-e493-s002.xlsx-Table_S1-Unnamed_8

Paper: PMC10924640
